Gene lists read by software from the paper's tables and supplementary files (Rummagene). Names were converted to human gene symbols, whatever the organism studied; row order is not kept.

Genes (8): CALML3, CALML4, CALML5, CALML6, PHKA1, PHKB, PHKG1, PHKG2
Column: fendo-14-1332450.nxml--Interacting_proteins
Caption: including CALML3, CALML4, CALML5, and CALML6 were also predicted to interact with PHKA2 ( **Table 2**)  Names and functions of predicted PHKA2-interacting proteinsPHKA1PHKG1PHKG2PHKBCLAM3CLAM1CALML3CALML4CALML5CALML6

Paper: PMC10773889
